Gene lists read by software from the paper's tables and supplementary files (Rummagene). Names were converted to human gene symbols, whatever the organism studied; row order is not kept.

Genes (2388): ABCA1 ABCA2 ABCA4 ABCA5 ABCA6 ABCA7 ABCA8 ABCA9 ABCB1 ABCB4 ABCC1 ABCC2 ABCC3 ABCC4 ABCC5 ABCC6 ABCG2 ABCG4 ABCG5 ACE ACE2 ACHE ACKR1 ACKR2 ACKR3 ACKR4 ACP2 ACP4 ACVR1 ACVR1B ACVR1C ACVR2A ACVR2B ACVRL1 ADAM10 ADAM11 ADAM15 ADAM17 ADAM18 ADAM2 ADAM20 ADAM21 ADAM22 ADAM23 ADAM29 ADAM30 ADAM32 ADAM33 ADAM7 ADAM8 ADCY2 ADCY3 ADCY5 ADCY7 ADCY9 ADCYAP1R1 ADGRA1 ADGRA2 ADGRA3 ADGRB1 ADGRB2 ADGRB3 ADGRD1 ADGRD2 ADGRE1 ADGRE2 ADGRE3 ADGRF1 ADGRF3 ADGRF4 ADGRF5 ADGRG1 ADGRG2 ADGRG3 ADGRG4 ADGRG5 ADGRG6 ADGRG7 ADGRL1 ADGRL4 ADIPOR2 ADORA1 ADORA2A ADORA2B ADORA3 ADRA1A ADRA1B ADRA1D ADRA2A ADRA2B ADRA2C ADRB1 ADRB2 ADRB3 AGER AGPAT2 AGRN AGTR1 AGTR2 AJAP1 ALCAM ALK ALPG ALPI ALPL ALPP AMHR2 AMIGO1 AMIGO2 AMIGO3 AMN AMOT ANKH ANO1 ANO2 ANO5 ANO6 ANO7 ANO9 ANPEP ANTXR2 ANTXRL AOC3 APCDD1 APLNR APLP1 APLP2 APMAP APP AQP1 AQP10 AQP2 AQP3 AQP4 AQP5 AQP8 AQP9 AREG ARMH4 ART1 ART3 ART4 ASGR1 ASGR2 ASIC1 ASIC5 ASTN1 ATG9A ATL3 ATP10D ATP13A1 ATP13A2 ATP13A3 ATP13A5 ATP1A1 ATP1A2 ATP1A3 ATP1B1 ATP1B2 ATP1B3 ATP1B4 ATP2B1 ATP2B2 ATP2B3 ATP2B4 ATP2C2 ATP4B ATP6AP1 ATP6AP2 ATP6V0A1 ATP6V0A2 ATP6V0C ATP8A2 ATRN ATRNL1 AVPR1A AVPR1B AVPR2 AXL B3GAT1 B3GNT2 BACE1 BACE2 BAMBI BCAM BCAN BDKRB1 BDKRB2 BEST2 BEST4 BMPR1A BMPR1B BMPR2 BOC BPNT2 BRI3BP BRS3 BSCL2 BSG BST1 BST2 BTC BTLA BTN1A1 BTN2A1 BTN2A2 BTN3A1 BTN3A2 BTN3A3 BTNL2 BTNL3 BTNL8 BTNL9 C11orf24 C11orf87 C14orf132 C19orf18 C1orf159 C3AR1 C5AR1 C5AR2 C5orf15 CA12 CA14 CA4 CA9 CACNA1C CACNA1E CACNA1I CACNA2D1 CACNA2D2 CACNA2D3 CACNA2D4 CACNG1 CACNG2 CACNG3 CACNG4 CACNG5 CACNG6 CACNG7 CACNG8 CADM1 CADM2 CADM3 CADM4 CALCR CALCRL CALHM2 CALHM5 CALN1 CALY CANT1 CANX CASD1 CASR CATSPERD CATSPERG CAV3 CBARP CCDC107 CCDC47 CCKAR CCKBR CCR1 CCR10 CCR2 CCR3 CCR4 CCR5 CCR7 CCR8 CCR9 CCRL2 CD101 CD109 CD14 CD151 CD160 CD163L1 CD164 CD164L2 CD177 CD180 CD19 CD1B CD1C CD1D CD1E CD2 CD200 CD200R1 CD200R1L CD207 CD209 CD22 CD226 CD24 CD244 CD247 CD248 CD27 CD274 CD276 CD28 CD300A CD300C CD300E CD300LB CD300LD CD300LF CD300LG CD302 CD320 CD33 CD34 CD36 CD37 CD38 CD3D CD3E CD3G CD4 CD40 CD40LG CD44 CD46 CD47 CD5 CD52 CD53 CD55 CD58 CD6 CD63 CD68 CD69 CD7 CD70 CD72 CD74 CD79A CD79B CD80 CD81 CD82 CD83 CD84 CD86 CD8A CD9 CD93 CD96 CD99 CD99L2 CDC50A CDC50B CDCP1 CDH1 CDH11 CDH12 CDH15 CDH16 CDH17 CDH18 CDH19 CDH2 CDH20 CDH22 CDH24 CDH26 CDH3 CDH4 CDH5 CDH6 CDH7 CDH8 CDHR2 CDHR3 CDHR5 CDIPT CDON CEACAM1 CEACAM19 CEACAM20 CEACAM21 CEACAM3 CEACAM4 CEACAM5 CEACAM7 CEACAM8 CELSR1 CELSR2 CELSR3 CEMIP2 CFC1 CHL1 CHODL CHRM1 CHRM2 CHRM3 CHRM4 CHRM5 CHRNA1 CHRNA10 CHRNA2 CHRNA3 CHRNA4 CHRNA5 CHRNA6 CHRNA7 CHRNA9 CHRNB1 CHRNB2 CHRNB3 CHRNB4 CHRND CHRNE CHRNG CHST12 CLCA2 CLCA4 CLCC1 CLCN2 CLCN5 CLCNKB CLDN1 CLDN10 CLDN11 CLDN12 CLDN15 CLDN16 CLDN18 CLDN19 CLDN2 CLDN20 CLDN22 CLDN23 CLDN24 CLDN3 CLDN4 CLDN6 CLDN7 CLDN8 CLDN9 CLDND1 CLEC10A CLEC12A CLEC12B CLEC14A CLEC17A CLEC1A CLEC1B CLEC2A CLEC2D CLEC4C CLEC4D CLEC4G CLEC4M CLEC5A CLEC7A CLEC9A CLMP CLPTM1 CLPTM1L CLRN1 CLSTN1 CLSTN2 CLSTN3 CLTRN CMKLR1 CMKLR2 CMTM4 CMTM7 CNNM1 CNNM2 CNNM3 CNNM4 CNR1 CNR2 CNTFR CNTN1 CNTN2 CNTN3 CNTN4 CNTN5 CNTN6 CNTNAP1 CNTNAP2 CNTNAP3 CNTNAP3B CNTNAP4 CNTNAP5 COLEC12 CORIN CPD CPM CR1 CR2 CRB1 CRB3 CRELD1 CRHR1 CRHR2 CRIM1 CRIPTO CRLF1 CRTAM CSF1 CSF1R CSF2RA CSF2RB CSF3R CSMD1 CSPG4 CSPG5 CTNS CUZD1 CX3CL1 CX3CR1 CXADR CXCL16 CXCR1 CXCR2 CXCR3 CXCR4 CXCR5 CXCR6 CYBB CYBRD1 CYSLTR1 CYSLTR2 CYYR1 DAGLA DAGLB DCBLD1 DCBLD2 DCC DCHS2 DCSTAMP DCT DDOST DDR1 DDR2 DGCR2 DHCR24 DHRS7 DISP2 DISP3 DLK1 DLK2 DLL1 DLL3 DLL4 DNER DPEP1 DPEP2 DPEP3 DPP10 DPP4 DPP6 DRD1 DRD2 DRD3 DRD5 DSC1 DSC2 DSC3 DSCAM DSCAML1 DSG2 DSG3 DSG4 DUOX1 DUOX2 DUOXA1 DYNAP DYSF EBP ECE1 ECSCR EDA EDA2R EDAR EDNRA EDNRB EFNA1 EFNA2 EFNA3 EFNA4 EFNA5 EFNB1 EFNB2 EFNB3 EGF EGFR ELAPOR1 ELAPOR2 ELFN1 ELFN2 EMB EMC1 EMCN EMP1 EMP2 EMP3 ENG ENPEP ENPP1 ENPP3 ENPP4 ENPP5 ENPP6 ENPP7 ENTPD1 ENTPD2 ENTPD3 ENTPD7 ENTREP1 ENTREP3 EPCAM EPGN EPHA1 EPHA10 EPHA2 EPHA3 EPHA4 EPHA5 EPHA6 EPHA7 EPHA8 EPHB3 EPHB4 EPHB6 EPOR EQTN ERBB2 ERBB3 ERBB4 EREG ERMAP ERVFRD-1 ERVW-1 ESAM ESYT3 EVA1A EVA1B EVA1C EVI2A EVI2B EXTL2 EXTL3 F11R F2R F2RL1 F2RL2 F2RL3 F3 FAIM2 FAM171A1 FAM171A2 FAM174A FAM174B FAM187A FAM187B FAM209A FAM209B FAM234A FAM234B FAP FAS FASLG FCAR FCER1A FCER1G FCER2 FCGR1A FCGR2A FCGR2B FCGR2C FCGR3A FCGR3B FCGRT FCMR FCRL1 FCRL2 FCRL3 FCRL4 FCRL5 FCRL6 FFAR1 FFAR2 FFAR3 FFAR4 FGFR1 FGFR2 FGFR3 FGFR4 FGFRL1 FIBCD1 FKBP11 FKRP FLRT1 FLRT2 FLRT3 FLT3 FLT3LG FLT4 FLVCR1 FLVCR2 FNDC10 FNDC4 FNDC9 FOLH1 FOLR1 FOLR2 FPR2 FPR3 FREM2 FRRS1 FSHR FURIN FUT3 FUT4 FXYD1 FXYD3 FXYD4 FXYD5 FXYD6 FZD1 FZD10 FZD2 FZD4 FZD5 FZD6 FZD7 FZD8 FZD9 GABBR1 GABBR2 GABRA1 GABRA2 GABRA3 GABRA4 GABRA5 GABRA6 GABRB1 GABRB2 GABRB3 GABRD GABRE GABRG1 GABRG2 GABRG3 GABRP GABRQ GABRR1 GABRR2 GALNT1 GALR1 GALR2 GALR3 GAS1 GCGR GDPD2 GDPD5 GFRA1 GFRA2 GFRA3 GFRA4 GFRAL GGT1 GGT7 GHR GHRHR GHSR GINM1 GIPR GJA1 GJA3 GJA4 GJB1 GJB2 GJB3 GJB4 GJB5 GJB6 GJB7 GJC1 GJC2 GJC3 GJD2 GLG1 GLIPR1 GLMP GLP1R GLP2R GLRA1 GLRA2 GLRA3 GLRB GML GNPTAB GNRHR GOLIM4 GOLM2 GP1BA GP1BB GP2 GP5 GP6 GP9 GPA33 GPAT4 GPBAR1 GPC1 GPC2 GPC3 GPC4 GPC5 GPC6 GPER1 GPIHBP1 GPM6A GPM6B GPNMB GPR101 GPR107 GPR108 GPR119 GPR12 GPR132 GPR137 GPR137B GPR139 GPR141 GPR142 GPR143 GPR146 GPR148 GPR149 GPR15 GPR150 GPR151 GPR152 GPR153 GPR155 GPR156 GPR157 GPR158 GPR160 GPR161 GPR162 GPR17 GPR171 GPR173 GPR174 GPR176 GPR179 GPR18 GPR180 GPR183 GPR20 GPR21 GPR22 GPR25 GPR26 GPR27 GPR3 GPR31 GPR32 GPR33 GPR34 GPR35 GPR37 GPR37L1 GPR39 GPR4 GPR42 GPR45 GPR50 GPR52 GPR55 GPR6 GPR61 GPR62 GPR63 GPR65 GPR68 GPR75 GPR78 GPR82 GPR83 GPR84 GPR85 GPR87 GPR88 GPRC5B GPRC5C GPRC5D GPRC6A GRAMD1A GRAMD1C GRIA1 GRIA2 GRIA3 GRID1 GRID2 GRIK1 GRIK2 GRIK3 GRIK4 GRIK5 GRIN1 GRIN2A GRIN2C GRIN2D GRIN3A GRIN3B GRM1 GRM2 GRM3 GRM4 GRM5 GRM6 GRM7 GRM8 GRPR GUCY2C GUCY2D GUCY2F GYPA GYPB GYPC GYPE HAS1 HAVCR1 HAVCR2 HBEGF HCAR1 HCAR2 HCAR3 HCRTR1 HCRTR2 HCST HEG1 HEPACAM HEPACAM2 HFE HHIP HHLA2 HJV HLA-E HLA-F HLA-G HRH1 HRH2 HRH3 HRH4 HTR1A HTR1B HTR1D HTR1F HTR2A HTR2B HTR2C HTR3A HTR3B HTR3C HTR4 HTR5A HTR6 HTR7 HYAL2 ICAM1 ICAM2 ICAM3 ICAM4 ICAM5 ICOS ICOSLG IFITM1 IFNAR1 IFNAR2 IFNGR1 IFNGR2 IFNLR1 IGDCC3 IGDCC4 IGF1R IGF2R IGFLR1 IGSF1 IGSF11 IGSF23 IGSF3 IGSF5 IGSF6 IGSF8 IGSF9 IGSF9B IL10RA IL10RB IL11RA IL12RB1 IL12RB2 IL13RA1 IL13RA2 IL15RA IL17RA IL17RB IL17RC IL17RD IL17RE IL18R1 IL18RAP IL1R2 IL1RAP IL1RAPL1 IL1RAPL2 IL20RA IL20RB IL21R IL22RA1 IL22RA2 IL23R IL27RA IL2RA IL2RB IL2RG IL31RA IL33R IL36R IL3RA IL4R IL5RA IL6R IL6ST IL7R IL9R ILDR1 ILDR2 INSR INSRR ISLR2 ITFG1 ITGA1 ITGA10 ITGA11 ITGA2 ITGA2B ITGA3 ITGA4 ITGA5 ITGA6 ITGA7 ITGA8 ITGA9 ITGAD ITGAE ITGAL ITGAM ITGAV ITGAX ITGB1 ITGB2 ITGB3 ITGB4 ITGB5 ITGB6 ITGB7 ITGB8 ITLN1 ITM2B ITM2C ITPRIPL1 ITPRIPL2 IZUMO1 IZUMO1R IZUMO3 JAG1 JAG2 JAM2 JAM3 JAML JTB KCNA3 KCNB2 KCNC2 KCNE1 KCNE3 KCNE5 KCNG4 KCNH2 KCNH8 KCNJ12 KCNJ15 KCNJ3 KCNJ4 KCNK13 KCNK17 KCNK18 KCNK5 KCNK6 KCNK7 KCNMB1 KCNMB2 KCNMB3 KCNMB4 KCNN4 KCNS1 KCNS3 KCNU1 KCNV2 KDR KEL KIAA0319 KIAA0319L KIAA1549 KIAA2013 KIDINS220 KIR2DL1 KIR2DL2 KIR2DL3 KIR2DL4 KIR2DL5A KIR2DL5B KIR2DS1 KIR2DS2 KIR2DS3 KIR2DS4 KIR2DS5 KIR3DL1 KIR3DL2 KIR3DL3 KIR3DS1 KIRREL1 KIRREL2 KIRREL3 KISS1R KIT KITLG KL KLRB1 KLRC1 KLRC2 KLRC3 KLRD1 KLRF1 KLRF2 KLRG1 KLRK1 KREMEN1 KREMEN2 L1CAM LAG3 LAIR1 LAMP1 LAMP2 LAMP3 LAMP5 LAPTM4A LAX1 LAYN LCT LCTL LDLR LDLRAD2 LDLRAD3 LEPR LEPROT LGR4 LGR5 LHCGR LHFPL1 LHFPL4 LHFPL5 LHFPL6 LHFPL7 LIFR LILRA1 LILRA2 LILRA4 LILRA5 LILRA6 LILRB1 LILRB2 LILRB3 LILRB4 LILRB5 LIM2 LINGO1 LINGO2 LINGO3 LINGO4 LMAN1 LMAN2 LMAN2L LMBR1 LMBR1L LMBRD1 LMBRD2 LMF2 LNPEP LPAR1 LPAR2 LPAR3 LPAR4 LPAR5 LPAR6 LPL LRFN1 LRFN2 LRFN3 LRFN4 LRFN5 LRIG1 LRIG2 LRIG3 LRIT1 LRIT2 LRP1 LRP10 LRP11 LRP12 LRP3 LRP4 LRP5 LRP8 LRRC15 LRRC19 LRRC24 LRRC25 LRRC26 LRRC3 LRRC32 LRRC37A LRRC37A2 LRRC37A3 LRRC37B LRRC3B LRRC3C LRRC4 LRRC4B LRRC4C LRRC52 LRRC53 LRRC70 LRRC8A LRRC8B LRRC8C LRRN1 LRRN2 LRRN3 LRRN4 LRRN4CL LRRTM1 LRRTM2 LRRTM3 LRRTM4 LRTM1 LRTM2 LSAMP LSMEM1 LSR LTB LTB4R LTB4R2 LTBR LTK LY6D LY6E LY6G6C LY6G6D LY6G6F LY6H LY6K LY75 LY9 LYNX1 LYPD1 LYPD2 LYPD3 LYPD4 LYPD6B LYPD8 LYSMD3 LYVE1 M6PR MADCAM1 MAG MAGT1 MAMDC4 MAN2A1 MANSC1 MANSC4 MARVELD2 MAS1 MAS1L MC1R MC2R MC3R MC4R MC5R MCAM MCEMP1 MCHR1 MCHR2 MCOLN1 MDGA1 MDGA2 MEGF10 MEGF11 MEGF8 MEGF9 MEP1A MEP1B MET MFAP3 MFAP3L MFRP MFSD11 MFSD12 MFSD2A MFSD8 MGAT5 MIA3 MICA MICB MILR1 MIMS2 MIP MLEC MLNR MME MMEL1 MMGT1 MMP14 MMP15 MMP17 MMP23B MMP24 MMP25 MOG MOXD1 MPEG1 MPL MPZ MPZL1 MPZL2 MPZL3 MR1 MRC1 MRC2 MRGPRD MRGPRE MRGPRF MRGPRG MRGPRX1 MRGPRX2 MRGPRX3 MRGPRX4 MS4A1 MS4A18 MS4A4E MS4A6A MSLN MSR1 MST1R MTCL3 MTNR1A MTNR1B MUC13 MUC15 MUC21 MUC4 MUSK MXRA8 MYADM MYADML2 MYOF MYORG NAALADL1 NAALADL2 NAGPA NCAM1 NCAM2 NCKAP1L NCLN NCMAP NCR1 NCR2 NCR3 NCR3LG1 NCSTN NECTIN1 NECTIN3 NECTIN4 NEGR1 NEO1 NETO1 NETO2 NFAM1 NFASC NGFR NIPAL1 NIPAL2 NIPAL3 NKAIN1 NKAIN2 NKAIN3 NLGN1 NLGN2 NLGN3 NLGN4X NLGN4Y NMBR NMUR1 NMUR2 NOMO2 NOMO3 NOTCH2 NOTCH3 NOTCH4 NOX4 NPBWR1 NPBWR2 NPC1 NPC1L1 NPDC1 NPFFR1 NPFFR2 NPHS1 NPR1 NPR3 NPSR1 NPTN NPY1R NPY2R NPY4R NPY5R NRCAM NRG1 NRG2 NRG3 NRG4 NRN1 NRN1L NRP1 NRP2 NRROS NRXN1 NRXN2 NT5E NTM NTNG1 NTNG2 NTRK1 NTRK2 NTRK3 NTSR1 NTSR2 NUP210 OCLN ODR4 OLR1 OMG OPALIN OPCML OPRD1 OPRK1 OPRL1 OPRM1 OR2A4 OSCAR OSTM1 OTOA OTOP1 OTOP2 OXER1 OXGR1 OXTR P2RX1 P2RX2 P2RX3 P2RX4 P2RX6 P2RX7 P2RY10 P2RY11 P2RY12 P2RY13 P2RY14 P2RY2 P2RY4 P2RY6 P2RY8 PACC1 PAM PANX1 PANX2 PAQR8 PARD3 PARM1 PCDH1 PCDH10 PCDH11X PCDH11Y PCDH12 PCDH15 PCDH17 PCDH18 PCDH20 PCDH7 PCDH8 PCDH9 PCDHA1 PCDHA11 PCDHA12 PCDHA13 PCDHA2 PCDHA3 PCDHA4 PCDHA5 PCDHA6 PCDHA7 PCDHA8 PCDHA9 PCDHAC2 PCDHB1 PCDHB10 PCDHB11 PCDHB13 PCDHB15 PCDHB16 PCDHB2 PCDHB3 PCDHB4 PCDHB5 PCDHB6 PCDHB7 PCDHB8 PCDHB9 PCDHGA1 PCDHGA10 PCDHGA12 PCDHGA2 PCDHGA3 PCDHGA4 PCDHGA5 PCDHGA7 PCDHGA8 PCDHGA9 PCDHGB1 PCDHGB2 PCDHGB3 PCDHGB4 PCDHGB5 PCDHGB6 PCDHGB7 PCDHGC3 PCDHGC4 PCDHGC5 PCNX1 PDCD1 PDGFRA PDGFRB PDPN PEAR1 PECAM1 PGAP6 PGRMC2 PHEX PI16 PIANP PIEZO1 PIGG PIGR PIGS PIGT PIK3IP1 PILRA PILRB PKD1L1 PKD1L2 PKD1L3 PKD2 PKD2L1 PKD2L2 PLA2R1 PLAUR PLD3 PLEKHG4B PLET1 PLP1 PLP2 PLPP1 PLPP2 PLPP3 PLPPR1 PLPPR4 PLPPR5 PLVAP PLXDC1 PLXDC2 PLXNA2 PLXNA3 PLXNA4 PLXNB1 PLXNB2 PLXNB3 PLXNC1 PLXND1 PMEL PMEPA1 PODXL PODXL2 POPDC1 PRIMA1 PRLHR PRLR PRND PRNP PROCR PROKR1 PROKR2 PROM1 PROM2 PRRG1 PRRG3 PRRG4 PRRT3 PRSS21 PRSS41 PRTG PSCA PSEN1 PSEN2 PTAFR PTCH1 PTCHD1 PTCHD4 PTCRA PTGDR PTGDR2 PTGER1 PTGER2 PTGER3 PTGER4 PTGFR PTGIR PTH1R PTH2R PTK7 PTPRA PTPRB PTPRCAP PTPRD PTPRG PTPRH PTPRJ PTPRK PTPRM PTPRN PTPRQ PTPRS PTPRT PTPRU PTPRZ1 PTTG1IP PVR QRFPR QSOX1 QSOX2 RAET1L RAMP1 RAMP2 RAMP3 RECK REEP5 RELL1 RELT RET RHAG RHBDF2 RHCE RHCG RHD RNF13 RNF130 RNF145 RNF148 RNF149 RNF150 RNF43 RNFT1 ROBO1 ROBO2 ROBO3 ROM1 ROR1 ROR2 ROS1 RPN1 RPN2 RPRM RPRML RTN4R RTN4RL1 RTN4RL2 RXFP1 RXFP2 RXFP3 RXFP4 RYK S1PR1 S1PR2 S1PR3 S1PR4 S1PR5 SCAMP1 SCAMP4 SCARA5 SCARB1 SCARB2 SCARF1 SCARF2 SCN10A SCN2B SCN3A SCN3B SCN4A SCN5A SCN7A SCN8A SCN9A SCNN1A SCNN1B SCNN1D SCNN1G SCTR SDC2 SDC3 SDC4 SDK1 SDK2 SEC22B SEL1L3 SELE SELL SELP SELPLG SEMA4A SEMA4B SEMA4C SEMA4D SEMA4F SEMA4G SEMA5A SEMA5B SEMA6A SEMA6B SEMA6C SEMA6D SEMA7A SERINC1 SERINC2 SERINC3 SERINC4 SERINC5 SEZ6 SEZ6L SEZ6L2 SGCA SGCB SGCD SGCE SGCZ SHISA4 SIDT1 SIDT2 SIGIRR SIGLEC1 SIGLEC10 SIGLEC11 SIGLEC12 SIGLEC14 SIGLEC15 SIGLEC16 SIGLEC5 SIGLEC6 SIGLEC7 SIGLEC8 SIGLEC9 SIRPA SIRPB1 SIRPB2 SIRPG SIT1 SLAMF1 SLAMF6 SLAMF7 SLAMF8 SLAMF9 SLC10A1 SLC10A2 SLC10A3 SLC10A4 SLC10A5 SLC10A6 SLC11A1 SLC11A2 SLC12A1 SLC12A2 SLC12A3 SLC12A4 SLC12A5 SLC12A6 SLC12A7 SLC12A8 SLC12A9 SLC13A1 SLC13A2 SLC13A3 SLC13A4 SLC14A1 SLC14A2 SLC15A1 SLC15A2 SLC15A3 SLC15A4 SLC16A1 SLC16A10 SLC16A12 SLC16A14 SLC16A2 SLC16A3 SLC16A4 SLC16A5 SLC16A6 SLC16A7 SLC16A8 SLC16A9 SLC17A1 SLC17A5 SLC17A6 SLC17A7 SLC17A8 SLC17A9 SLC18A2 SLC19A1 SLC19A2 SLC19A3 SLC1A1 SLC1A2 SLC1A3 SLC1A4 SLC1A5 SLC1A6 SLC1A7 SLC20A2 SLC22A1 SLC22A11 SLC22A12 SLC22A13 SLC22A14 SLC22A15 SLC22A16 SLC22A17 SLC22A2 SLC22A23 SLC22A25 SLC22A3 SLC22A4 SLC22A5 SLC22A6 SLC22A7 SLC22A8 SLC22A9 SLC23A1 SLC23A2 SLC23A3 SLC24A1 SLC24A2 SLC24A3 SLC24A4 SLC24A5 SLC26A1 SLC26A2 SLC26A3 SLC26A4 SLC26A5 SLC26A6 SLC26A8 SLC26A9 SLC27A4 SLC28A1 SLC28A2 SLC28A3 SLC29A1 SLC29A2 SLC29A4 SLC2A1 SLC2A10 SLC2A11 SLC2A12 SLC2A13 SLC2A14 SLC2A2 SLC2A3 SLC2A4 SLC2A6 SLC2A7 SLC2A8 SLC2A9 SLC30A1 SLC31A1 SLC31A2 SLC32A1 SLC33A1 SLC34A1 SLC34A2 SLC34A3 SLC35F5 SLC35G2 SLC36A1 SLC36A2 SLC36A3 SLC36A4 SLC37A1 SLC37A2 SLC37A3 SLC38A1 SLC38A12 SLC38A2 SLC38A5 SLC38A6 SLC38A9 SLC39A10 SLC39A12 SLC39A14 SLC39A2 SLC39A4 SLC39A5 SLC39A6 SLC39A8 SLC39A9 SLC3A1 SLC3A2 SLC40A1 SLC41A1 SLC41A2 SLC41A3 SLC43A1 SLC43A2 SLC43A3 SLC44A1 SLC44A2 SLC44A3 SLC44A4 SLC44A5 SLC46A1 SLC46A2 SLC46A3 SLC47A1 SLC49A3 SLC4A1 SLC4A10 SLC4A2 SLC4A5 SLC4A8 SLC52A1 SLC52A2 SLC52A3 SLC5A1 SLC5A10 SLC5A11 SLC5A12 SLC5A2 SLC5A3 SLC5A4 SLC5A5 SLC5A6 SLC5A7 SLC5A8 SLC5A9 SLC60A1 SLC61A1 SLC6A1 SLC6A11 SLC6A12 SLC6A13 SLC6A14 SLC6A15 SLC6A16 SLC6A17 SLC6A18 SLC6A19 SLC6A2 SLC6A20 SLC6A3 SLC6A5 SLC6A6 SLC6A7 SLC6A8 SLC6A9 SLC71A1 SLC7A1 SLC7A10 SLC7A14 SLC7A2 SLC7A3 SLC7A4 SLC7A5 SLC7A6 SLC7A9 SLC8A1 SLC8A2 SLC8A3 SLC8B1 SLC9A1 SLC9A2 SLC9A3 SLC9A4 SLC9A7 SLC9A9 SLC9D1 SLCO1A2 SLCO1B1 SLCO1B3 SLCO1C1 SLCO2B1 SLCO3A1 SLCO4A1 SLCO4C1 SLCO5A1 SLCO6A1 SLITRK1 SLITRK2 SLITRK3 SLITRK4 SLITRK5 SLITRK6 SMO SMPD2 SORCS1 SORCS2 SORCS3 SORL1 SORT1 SPACA1 SPACA4 SPAM1 SPINT2 SPN SPPL2A SPPL2B SPPL2C SPRN SRPRB SSPN SSR1 SSR2 SSR3 SSR4 SSTR1 SSTR2 SSTR3 SSTR4 SSTR5 ST14 ST3GAL1 ST3GAL4 ST3GAL5 STAB1 STAB2 STEAP4 STIM1 STIMATE STS STT3A STT3B STX4 SUCNR1 SUN2 SUSD1 SUSD2 SUSD3 SUSD4 SUSD5 SUSD6 SV2A SV2B SV2C SVOPL SYNGR3 SYNPR SYP SYPL1 SYT8 TAAR1 TAAR5 TAAR6 TAAR8 TAAR9 TACR1 TACR2 TACR3 TACSTD2 TAPBP TAPBPL TARM1 TBXA2R TCIRG1 TCTN2 TCTN3 TECTA TECTB TEK TENM1 TENM2 TENM4 TEX101 TFRC TGFA TGFBR1 TGFBR2 TGFBR3 TGOLN2 THBD THSD1 THSD7A THSD7B THY1 TIE1 TIGIT TIMD4 TLCD1 TLCD4 TLR1 TLR10 TLR2 TLR3 TLR4 TLR5 TLR6 TLR7 TLR8 TLR9 TM2D1 TM2D2 TM2D3 TM4SF1 TM4SF18 TM4SF20 TM4SF4 TM4SF5 TM7SF3 TM9SF1 TM9SF2 TM9SF3 TM9SF4 TMBIM1 TMC5 TMC7 TMED1 TMED10 TMED2 TMED4 TMED7 TMED9 TMEFF1 TMEFF2 TMEM101 TMEM106A TMEM106B TMEM109 TMEM114 TMEM116 TMEM123 TMEM131 TMEM131L TMEM132A TMEM132B TMEM132C TMEM132D TMEM132E TMEM139 TMEM140 TMEM141 TMEM145 TMEM154 TMEM156 TMEM158 TMEM161A TMEM164 TMEM171 TMEM178A TMEM179B TMEM181 TMEM182 TMEM183A TMEM190 TMEM200B TMEM200C TMEM204 TMEM207 TMEM217 TMEM219 TMEM222 TMEM225 TMEM231 TMEM248 TMEM25 TMEM254 TMEM255A TMEM255B TMEM256 TMEM258 TMEM259 TMEM26 TMEM268 TMEM35B TMEM37 TMEM41A TMEM52 TMEM59 TMEM62 TMEM63A TMEM63B TMEM63C TMEM67 TMEM81 TMEM87A TMEM8B TMEM9 TMEM92 TMEM94 TMEM95 TMEM9B TMIE TMIGD1 TMIGD2 TMPRSS11B TMPRSS12 TMPRSS13 TMPRSS15 TMPRSS2 TMPRSS5 TMPRSS6 TMX1 TMX2 TMX3 TMX4 TNFRSF10A TNFRSF10B TNFRSF10C TNFRSF10D TNFRSF11A TNFRSF12A TNFRSF13B TNFRSF13C TNFRSF14 TNFRSF17 TNFRSF18 TNFRSF19 TNFRSF1B TNFRSF21 TNFRSF25 TNFRSF4 TNFRSF8 TNFRSF9 TNFSF10 TNFSF11 TNFSF13B TNFSF14 TNFSF15 TNFSF18 TNFSF4 TNFSF8 TOR1AIP1 TOR1AIP2 TP53I13 TPBG TPBGL TPCN1 TPO TPRA1 TPSG1 TPTE TREH TREM1 TREM2 TREML1 TREML2 TRHDE TRHR TRIL TRPC6 TRPV2 TRPV3 TRPV4 TRPV5 TRPV6 TSHR TSPAN1 TSPAN11 TSPAN13 TSPAN14 TSPAN15 TSPAN17 TSPAN18 TSPAN2 TSPAN3 TSPAN31 TSPAN33 TSPAN4 TSPAN5 TSPAN6 TSPAN7 TSPAN8 TSPAN9 TTYH1 TTYH2 TTYH3 TUSC3 TXNDC15 TYR TYRO3 TYROBP TYRP1 UGT1A9 UGT8 ULBP1 ULBP2 ULBP3 UMOD UMODL1 UNC5A UNC5B UNC5C UNC5D UNC93A UPK1A UPK1B UPK2 UPK3A UPK3B UPK3BL1 UTS2R VAMP5 VANGL1 VASN VCAM1 VDAC1 VIPR1 VLDLR VN1R2 VN1R4 VNN1 VNN2 VSIG1 VSIG10 VSIG10L VSIG2 VSIG4 VSIG8 VSIR VSTM1 VSTM4 VSTM5 VTCN1 WLS XCR1 XG XK XKR3 XPNPEP2 YIPF4 ZACN ZAN ZDHHC20 ZDHHC5 ZFYVE27 ZNRF4 ZP1 ZP2 ZP4 ZPLD1
Column: Supplementary_Table_1_revised.xlsx-Sheet1-Unnamed_8
Caption: Supplementary_Table_1_revised – Supplemental material for High-Content Imaging for Large-Scale Detection of Low-Affinity Extracellular Protein Interactions  Click here for additional data file

Paper: PMC6873222
